Paper: PMC6072848
Source: Rummagene, which extracts columns of genes from supplementary tables. Genes are given as human symbols even where the study used another organism, and not in the table's order.

Column: fimmu-09-01734.nxml--Unnamed_0
Caption: also lead to preferential tropism, as well as distinct local and systemic immune responses (5**1**)  Cytokines are differentially expressed according to the infection routeCCL3CCL5CXCL1CXCL10CXCL9G-CSFIFN-γIL-10IL-12IL-17IL-2IL-3IL-4IL-6IL-7IL-9M-CSFTGF-βTNFGM-CSF
Genes (14): IL9, CXCL1, IL10, IL4, CXCL9, CCL5, IL7, TNF, IL2, IL6, IL3, CCL3, IL17A, CXCL10
